Paper: PMC8605022
Gene lists read by software from the paper's tables and supplementary files (Rummagene). Names were converted to human gene symbols, whatever the organism studied; row order is not kept.

Column: 41420_2021_Article_753.nxml--GeneSymbol
Caption: Table **1**  The top 10 mRNA enriched by SubAB are listedKLHDC7BADM2SLC7A11CHAC1DDIT3ASNSGDF15HSPA5LCN2HERPUD1
Genes (10): ADM2 ASNS CHAC1 DDIT3 GDF15 HERPUD1 HSPA5 KLHDC7B LCN2 SLC7A11
